Paper: PMC6643348
Source: Rummagene, which extracts columns of genes from supplementary tables. Genes are given as human symbols even where the study used another organism, and not in the table's order.

Column: AN20758251-11-2-017.nxml--Gene
Caption: **Table**  Structures of KV-channels alone and in complex with charybdotoxin used in homology modeling studiesPABRAFKIAA1549BRAF V600EIDH1IDH2ТР53ATRXH3F3AK27MH3F3AG34R/VEGFRFGFR2PDGFRAPTENNF1CDKN2A
Genes (10): ATRX, CDKN2A, EGFR, FGFR2, H3-3A, IDH1, IDH2, NF1, PDGFRA, PTEN
